Gene lists read by software from the paper's tables and supplementary files (Rummagene). Names were converted to human gene symbols, whatever the organism studied; row order is not kept.

Genes (9): C6, C3, C7, C4A, SUPT20H, C2, C12orf57, C5, C9
Column: igae040_suppl_supplementary_tables.docx-2-Code

Paper: PMC11163924
